Paper: PMC9053208
Source: Rummagene, which extracts columns of genes from supplementary tables. Genes are given as human symbols even where the study used another organism, and not in the table's order.

Column: 43856_2021_47_MOESM3_ESM.xlsx-Fig_2f-Unnamed_0
Caption: corresponding author on reasonable request. Source data for results are provided in Supplementary Data **1**  Supplementary Data 1
Genes (17): IL10, IL17A, IL9, CCL5, IL5, TNF, IL1RN, IL18, CXCL10, IL15, FGF2, IL2, CCL2, IL4, IL7, IL6, IL13
